Paper: PMC12478602
Source: Rummagene, which extracts columns of genes from supplementary tables. Genes are given as human symbols even where the study used another organism, and not in the table's order.

Column: ptt-15-479.nxml-Table_1-Candidate_Genes
Genes (77): HLA-C, NFKB1, IL4, LCE1C, AP1S3, TNFRSF9, BLTP1, BTBD8, OR7A10, FLG, CDH13, AK5, LCE3B, BSG, CYP24A1, CSMD2, LRRC7, STK32A, DDAH1, MLKL, IFNLR1, LCE3E, SPATA1, DENND2D, HJV, IVL, LCE3A, TNFRSF1B, IL34, SPATA2, LCE3C, SLC12A8, S100A9, SPATA4, MBTPS1, SMPD3, MSMO1, DCHS2, GBP6, SMARCA4, CARD14, PRR9, CMIP, PTPN22, CFI, CYLD, IL23R, FTO, LCE2C, CAPZB, RAD50, IL21, PGLYRP4, RUNX3, RNF150, NOD2, CDH3, OMA1, CEPT1, IL2, PAX7, SPRR2G, LELP1, PGLYRP3, BBS12, TNIP1, LCE1A, TRAF3IP2, KAZN, KIAA0513, SMCP, RNF114, AZIN2, WFDC1, IGSF21, CDH8, IL13
